Paper: PMC8750413
Source: Rummagene, which extracts columns of genes from supplementary tables. Genes are given as human symbols even where the study used another organism, and not in the table's order.

Column: cancers-14-00194.nxml--Murine_Markers; cancers-14-00194.nxml--Human_Markers
Genes (5): CCR2 CD80 CX3CR1 MRC1 TEK
